Paper: PMC11383940
Gene lists read by software from the paper's tables and supplementary files (Rummagene). Names were converted to human gene symbols, whatever the organism studied; row order is not kept.

Column: 41467_2024_52188_MOESM1_ESM.pdf-0-Unnamed_0; 41467_2024_52188_MOESM1_ESM.pdf-2-Unnamed_0
Genes (45): AADAC, ADAM10, AHCYL1, CALU, CD55, CDC42, CES2, CYP51A1, DNAJC10, ESYT1, FKBPL, FLRT1, FLRT3, GBA2, GBF1, GOSR1, HPS6, HSD3B1, HTRA2, HYAL2, KIF1C, LRRC59, LTF, MAGEA3, MAP2K2, MBOAT7, MLEC, MR1, MYOC, NFE2L1, NOTCH2, OSBPL3, PCYT2, PDE2A, PEX3, PROZ, PTPN1, RAB1A, RETREG1, RRAS2, RRS1, SACM1L, SEC23IP, SEMA4F, SET

Column: 41467_2024_52188_MOESM1_ESM.pdf-0-Unnamed_5; 41467_2024_52188_MOESM1_ESM.pdf-1-Unnamed_0
Genes (45): ACO1, ACSL5, ADAMTSL1, ALDH3A2, ALG1, ALG2, ALG9, ASPH, BDKRB1, CCDC47, CIB1, CLSTN3, CRABP2, CREB3L4, CYP4F11, DHRS4, EBP, ERAP2, ERMP1, EXT2, FADS1, FMO5, FOS, GANAB, HAX1, HSD17B3, HYOU1, IRAG2, KIFAP3, KPNB1, MAP2K1, OSBPL6, PITPNM1, PTPRN2, RAB18, RAB1B, RCN2, RNF13, RNF139, SEC63, SELENON, SORL1, SUCO, SULT2B1, WASHC5

Column: 41467_2024_52188_MOESM1_ESM.pdf-3-Gene_name
Genes (45): ABCB6, ADORA1, ATP11A, ATP11B, ATP1A1, BCAP31, CALR, CPT1C, CTSC, CYP1B1, CYP2A6, CYP4F12, DGAT1, DHCR7, DHRS1, DNAJB9, EXTL2, FDFT1, FGFR4, ITGA5, MGST2, MMP23B, NPC1, OLFM1, PGRMC1, PHTF1, PIGB, PITPNB, PKD2L1, PLOD2, PLOD3, PTGS2, RPE65, RPL10, RTN3, RTN4, SEC22C, SGK1, SIL1, SLC27A2, SORT1, SRI, SSR2, STX8, SYNCRIP
